Paper: PMC8018153
Source: Rummagene, which extracts columns of genes from supplementary tables. Genes are given as human symbols even where the study used another organism, and not in the table's order.

Column: BPA-31-387-s005.xlsx-Sheet1-Antisense_gene
Caption: single sample; 6975 in the ependymomas and 8479 in the controls (Figures 1A,B and **S1**)  TABLE S1 The list of the unique circRNAs samples, supported by at least two sequencing reads (BSJ > 2), are displayed from RNA‐seq analyses of ependymoma (n = 10) and control (n = 3). BSJ, backsplicing junction  Click here for additional data file
Genes (234): A2ML1, ABCB1, ACAD11, ACMSD, ADAMTS16, ADCY2, ADCY9, ADGRG2, AFF4, ALMS1, ANK2, ANK3, ANO4, AOPEP, AP1M1, APOBEC2, ARHGAP32, ARIH1, ARMCX2, ASB17, ASTN1, ASTN2, AXIN2, BACE1, BRD10, BTBD9, C3orf49, C4BPA, CACNA1C, CALM3, CAND1, CCDC88A, CCNT1, CCNY, CCSER1, CD276, CD74, CEBPD, CEBPZ, CEP83, CLDN1, CLHC1, CNTN1, CNTNAP2, COL12A1, COL28A1, COLGALT2, COPS4, CTNNA2, CYLD, CYTH1, CYYR1, DENND11, DENR, DEPDC4, DIABLO, DNM3, DOCK2, DTNB, EDNRA, EEIG2, EFCAB10, EFCAB14, ELOA2, ENG, ERC1, ETFRF1, EYS, FAM177A1, FANCA, FBXO36, FBXW7, FCGBP, FHL1, FKBP14, FMN1, FMO3, FREM3, GALNS, GANAB, GAS7, GET1-SH3BGR, GFAP, GNG7, GRAMD1B, GRIK2, GRIN2A, GRSF1, GSPT1, GUCY2C, HDAC9, HIF1A, HNRNPA2B1, IFIT3, IMMP2L, INS-IGF2, IPPK, ITGAV, JKAMP, KCNIP4, KCNQ3, KCTD4, KIAA1755, KIF16B, KIF3C, KLHL13, KLHL5, KMT2C, LAMA2, LDHAL6B, LPP, LRRC19, LRRC55, LXN, MAB21L1, MAGI2, MAP1B, MBP, MUC15, MYO1D, MYT1L, N4BP2L2, NBPF20, NFIA, NFIB, NOL7, NXPE1, OGDH, OPCML, OR13C8, OSGEPL1, OSGIN2, OTUD3, P2RY12, PAICS, PAK3, PALLD, PAPPA, PARD3, PCLO, PDE4D, PDLIM5, PDPR, PEAK1, PHF3, PHLPP1, PIERCE2, PIGB, PISD, PKD2L2, PKP4, PLN, PLPP4, POLR2A, POU5F1B, PPFIA1, PPP2R2B, PRKG1, PSMD14, PSMG2, PTBP2, PTPRG, QKI, RAPGEFL1, RBAK, RBBP4, RDH12, RIN2, RMDN3, RNF182, RO60, RPS6KA2, RUFY2, SCAPER, SCRG1, SDC2, SEMA3A, SERPING1, SFXN5, SH2D4A, SLC12A5, SLC1A1, SLC1A2, SLC22A25, SLC24A1, SLC26A5, SLC30A8, SMOC1, SNX25, SPDYA, SPG11, SPTBN1, STK11, STRN3, SV2B, SYNM, TAOK3, TBC1D7-LOC100130357, TCF4, TEX9, TIMP4, TMEFF2, TMEM50B, TRIO, TTC17, TTC7B, TTN, TVP23A, TXNDC12, USP32, USP34, UTRN, VPS35L, VRK2, WAC, WDFY3, WDR20, WDR26, WDR48, WDR64, WIPF2, WNK1, WSCD2, ZMYND11, ZNF160, ZNF215, ZNF419, ZNF483, ZNF525, ZNF639, ZNF766, ZNF841, ZSWIM9, ZYX

Column: BPA-31-387-s007.xlsx-Sheet1-Host_gene; BPA-31-387-s009.xlsx-Sheet1-Host_gene; BPA-31-387-s008.xlsx-Sheet1-Host_gene
Caption: upregulation of circRNAs in deceased patients relative to survivors (Figures 1E, S1F and Table **S4**)  TABLE S4 The list of the differentially expressed circRNAs between deceased patients (n = 5) and survivors (n = 4). One unpaired t test was used to calculate the P values. Correction for multiple testing was performed to calculate adjacent P values using the Holm‐Sidak method. CTL, circular‐to‐linear; RPM, read‐per‐million  Click here for additional data file
Genes (743): AAGAB, AATF, ABHD2, ABI1, ACACA, ACADM, ACBD6, ACSL3, ACVR2A, ADAMTS19, ADARB1, ADGRB3, ADGRL3, ADGRV1, AFDN, AFF1, AFF2, AFF4, AGAP1, AGPS, AGTPBP1, AK5, AK9, AKAP12, AKAP6, AKAP7, AKT3, ALMS1, AMBRA1, ANKAR, ANKH, ANKHD1, ANKIB1, ANKRD12, ANKRD17, ANKS1B, ANO4, APC, APLF, APPL1, ARB2A, ARFGEF2, ARHGAP10, ARHGAP26, ARHGAP32, ARHGEF12, ARHGEF26, ASAP1, ASH1L, ASH2L, ASPH, ASPHD1, ATE1, ATF1, ATG5, ATP2B1, ATP5F1C, ATP8A1, ATP9A, ATP9B, ATRNL1, ATXN1, ATXN10, ATXN2, ATXN7, ATXN7L1, AUTS2, BACH1, BAZ2B, BBS9, BBX, BCLAF3, BDP1, BEND6, BICD1, BICDL1, BIRC6, BIVM, BMPER, BMPR2, BPTF, BRD10, BROX, BRWD1, BRWD3, BTBD10, BTBD7, C2CD5, CACNA2D1, CACNA2D3, CACNB2, CACNB4, CACUL1, CADPS2, CAMSAP1, CAMSAP2, CAP2, CAPRIN1, CARF, CARNMT1, CATSPERE, CCAR1, CCDC126, CCDC13, CCDC14, CCDC146, CCDC3, CCDC40, CCDC66, CCDC7, CCDC88A, CCDC9, CCDC91, CCNY, CCSER2, CD99L2, CDC42BPA, CDC42BPB, CDC73, CDK13, CDK14, CDK8, CDKAL1, CDYL, CDYL2, CELF2, CEP112, CEP192, CEP290, CEP350, CEP70, CEP89, CFAP210, CFAP43, CFAP45, CFAP47, CFAP54, CFDP1, CGNL1, CHD2, CHD7, CHD9, CLASP1, CLK1, CLNS1A, CLOCK, CNTN1, CNTN5, COP1, CORO1C, CPNE3, CPSF6, CRKL, CRPPA, CSE1L, CSGALNACT2, CSMD3, CSNK1G3, CSPP1, CTCF, CUL5, CWC27, CWF19L2, DCAF6, DCUN1D4, DDI2, DDX21, DEK, DENND4A, DEPDC5, DGKB, DGKE, DGKH, DGKI, DLG2, DLGAP1, DMD, DNAAF11, DNAH14, DNAI4, DNAJC1, DNAJC16, DNAJC3, DNAJC6, DOCK1, DPP8, DPYD, DPYSL2, DRC1, DRC8, DTNA, DYNC1LI1, DYNC2I1, DZIP3, ECD, ECPAS, EDIL3, EFCAB13, EHBP1, EIF4E3, EIF4G3, ELF1, ELMOD3, EMC2, EML5, EML6, EMSY, EP300, EPB41L2, EPB41L4B, EPB41L5, EPS15, ERBB4, ERBIN, ERC1, ERC2, ERCC6L2, ESYT2, ETNPPL, EVI5, EXOC6B, EYA3, EZH1, FAF1, FAM117B, FAM120A, FAM135A, FAM13B, FAM169A, FAM193B, FAM228B, FARSA, FASTKD1, FAT1, FAT3, FBXO11, FBXO7, FBXW7, FCHO2, FCHSD2, FECH, FER, FGD6, FGF12, FGFR2, FGGY, FIP1L1, FKBP3, FKBP8, FMN1, FMN2, FNBP1, FNDC3B, FOXK2, FOXP1, FTO, FUNDC1, FUT8, GABBR2, GABRB1, GABRB2, GABRG3, GALK2, GAN, GARNL3, GAS2, GDAP2, GDI2, GIGYF2, GIN1, GLCCI1, GLG1, GMPS, GNAO1, GNB1, GOLGB1, GOLIM4, GOLM1, GOLM2, GPATCH1, GRIP1, GRK4, GTF3C3, GUCY1A1, HABP4, HAT1, HDAC5, HDAC9, HDGFL3, HERC1, HERC4, HIPK3, HMBOX1, HMGCLL1, HNRNPM, HOMER1, HOOK3, HP1BP3, HPRT1, HPS5, HSPA4, HTT, HUWE1, IBTK, ICA1, IDE, IFT46, IFT57, ILKAP, INTS6L, ITCH, ITM2B, JHY, JPH1, KATNAL1, KCNH1, KCNH7, KCNN2, KDM1A, KHDRBS2, KHDRBS3, KIAA2012, KIF1B, KIF5B, KIFAP3, KITLG, KLHDC10, KLHL24, KLHL8, KMT2C, KMT2E, KPNA5, KRABD5, KRIT1, LARP1B, LIFR, LMBR1, LMBRD1, LPAR1, LPGAT1, LRBA, LRCH1, LRP1B, LRP6, LRRC7, LRRFIP2, LUC7L2, MAB21L1, MAGI1, MAGI2, MAN1A2, MAN2A1, MAP7, MAPDA, MAPK1, MAPRE2, MARK4, MCTP1, MCU, ME2, MED12L, MED13, MED13L, MGA, MIA2, MIB1, MIER1, MINDY3, MIPOL1, MITD1, MLIP, MNAT1, MORC3, MRPL30, MRPS35, MSANTD3, MSH3, MSL1, MTA3, MTCL1, MTHFD2L, MTM1, MTMR12, MTO1, MTX2, MVB12B, MYCBP2, MYO9A, MYSM1, MYT1L, N4BP2L2, NAA16, NALCN, NAPEPLD, NARS2, NAV3, NBAS, NCKAP1, NCOA1, NCOA3, NCOA7, NCOR2, NDST3, NECTIN3, NEK11, NEK4, NELL1, NELL2, NEMF, NF1, NFATC3, NKAP, NLK, NPAS3, NR3C2, NRIP1, NRXN1, NSD1, NTNG1, NTRK2, NTRK3, NUDC, NUP54, OGA, OPA1, OPHN1, ORC2, OSBPL1A, OTULIN, OXCT1, PACRGL, PAIP2, PAK1, PAK3, PALS1, PAN3, PARD3, PARN, PAX3, PCCA, PCLO, PCMTD1, PCSK5, PCYOX1, PDCD11, PDE1C, PDE4B, PDE4DIP, PDE7B, PDE8A, PDHX, PDIA4, PDS5A, PEAK1, PEX5L, PGAP1, PHACTR3, PHF14, PHF20L1, PHF8, PHIP, PHTF2, PI4KA, PICALM, PIK3C3, PIK3R1, PLCL2, PLEKHA5, PLEKHM3, PLOD2, PLPPR5, PMS1, PNN, POLI, PPFIA1, PPFIA2, PPHLN1, PPIL4, PPP1R12A, PPP1R13B, PPP4R1, PPP6R2, PRDM2, PREX2, PRKACB, PRKCB, PRRG1, PRUNE2, PSD3, PSMA7, PSMB1, PSMD5, PTBP2, PTK2, PTN, PTPRM, PTPRR, QKI, R3HDM1, RAB23, RAB2A, RAB3IP, RAB6A, RABEP1, RABGAP1, RANBP17, RANBP9, RAPGEF5, RAPGEF6, RARS1, RASA1, RASA2, RASSF8, RBM23, RBM26, RBM33, RBM39, RBM6, REEP3, REL, RERE, REV3L, RGS7, RHOBTB3, RIC3, RIC8B, RICTOR, RILPL1, RIMS1, RIMS2, RMDN3, RNASEH2B, RNF169, RNF180, RNF19A, RNF214, RNGTT, RNPC3, ROCK1, RPAP2, RPRD1A, RPRD1B, RPS6KA5, RRAGD, RSBN1L, RSF1, RSRC1, RTN4, RUFY2, SANBR, SAP130, SASH1, SATB1, SATB2, SCAF11, SCAF8, SCAPER, SCFD1, SCLT1, SCMH1, SCN8A, SDCCAG8, SDF4, SEC62, SEC63, SECISBP2, SENP6, SETD2, SETD3, SFMBT2, SGMS1, SGPL1, SH3GL3, SH3GLB1, SH3KBP1, SHOC2, SHPRH, SIRT5, SLAIN1, SLAIN2, SLC12A2, SLC20A2, SLC25A16, SLC25A24, SLC2A13, SLC30A7, SLC38A1, SLC39A10, SLC45A4, SLC4A7, SLC8A1, SLF2, SLK, SLTM, SMAD2, SMARCA5, SMARCB1, SMARCC1, SMC1A, SMC3, SMG1, SNTG1, SNX13, SOBP, SOS2, SPAG16, SPECC1, SPECC1L, SPHKAP, SPIDR, STAM, STAM2, STAMBPL1, STAU2, STK33, STK39, STK40, STRBP, STRN, STRN3, STX6, STXBP3, STXBP5L, SULF2, SUV39H2, SWT1, SYF2, SYNE1, SYT1, TAOK1, TARS3, TASOR2, TASP1, TAX1BP1, TBC1D1, TBCEL, TENM3, TET1, TIMMDC1, TJP1, TMCC1, TMED2, TMEM116, TMEM161B, TMEM165, TMEM232, TMEM245, TMOD2, TMOD3, TMTC2, TNIK, TNPO3, TNRC6C, TOP1, TP53BP1, TPST1, TRIM33, TRIM35, TRIM58, TRNT1, TRPM7, TTBK2, TTLL11, TUBGCP3, TULP4, TUT4, TXNDC16, UBA2, UBAP2, UBE2K, UBE2V2, UBN2, UBQLN1, UBR2, UBR5, UBXN2A, UBXN7, UGGT2, UIMC1, UMAD1, UNC80, USF3, USP24, USP25, USP32, USP33, USP45, USP6NL, USPL1, UTP18, VAMP3, VAPB, VCAN, VMP1, VPS13A, VPS13C, VPS16, VRK1, VTI1A, VWA3A, VWA8, WAC, WDR49, WDR7, WWC3, XPO1, XRN2, YPEL2, YY1AP1, ZBBX, ZBTB44, ZBTB46, ZC3H6, ZCCHC17, ZCCHC7, ZCWPW2, ZDHHC21, ZFP2, ZFPM2, ZFX, ZFY, ZKSCAN1, ZMYM4, ZMYND11, ZMYND8, ZNF148, ZNF236, ZNF292, ZNF346, ZNF362, ZNF418, ZNF483, ZNF512, ZNF544, ZNF577, ZNF609, ZNF638, ZNF644, ZNF737, ZNF800, ZNF827, ZNF91, ZUP1

Column: BPA-31-387-s003.xlsx-Sheet1-Host_gene; BPA-31-387-s001.xlsx-Sheet1-Host_gene
Caption: unique circRNAs (selected based on differential expression and abundance in the RNA‐seq data) (Table **S5**)  TABLE S5 The list and the expression levels of the circRNAs selected for the NanoString nCounter analysis. The expression of the circRNAs was obtained from the NanoString nCounter data of ependymoma samples (n = 19), pilocytic astrocytoma (n = 5), medulloblastoma (n = 3) and healthy control (n = 3) samples  Click here for additional data file
Genes (52): ALMS1, ANKAR, ARHGAP32, ATRNL1, BAZ2B, BBS9, CCDC88A, DNAI4, DRC1, EPB41L5, ERC2, EXOC6B, FAT3, FOXP1, HIPK3, HOMER1, ICA1, KATNAL1, LRBA, MAN1A2, MAP7, MGA, MTCL1, MTHFD2L, PAK3, PAX3, PCSK5, PSD3, R3HDM1, RAB6A, RANBP17, RARS1, RERE, RIMS1, RIMS2, ROCK1, SATB2, SDCCAG8, SETD3, SLC12A2, SLC45A4, SLC4A7, SLC8A1, SMARCA5, SOBP, TNPO3, VCAN, VMP1, ZFY, ZNF292, ZNF609, ZNF91
